Gene lists read by software from the paper's tables and supplementary files (Rummagene). Names were converted to human gene symbols, whatever the organism studied; row order is not kept.

Genes (52): IL10 NTRK2 TIE1 IL1R2 CCL23 CD38 CA1 SCAMP3 LILRB2 IL13 CA12 IL1R1 CDCP1 IL6R SAA4 VEGFA COL1A1 CCL4 HPGDS MIA NPPC TNFSF10 EPO MET PLA2G7 SIGLEC7 CCL2 LTBR DPP4 TNF PRKCQ NOTCH1 DKK3 IL17RA HSD11B1 AXL TGFBR2 CX3CL1 IL17A KITLG SPARC JUN NDRG1 GLO1 TNFRSF1A CD63 TNFRSF9 LILRB4 SELL ANXA1 HBEGF FASLG
Column: KONI_A_2746847_SM8817.docx-0-Protein

Genes (328): TLR3 CDH5 IKBKG CXCL6 SORT1 PPP1R9B SOST BRK1 CCL7 BIRC2 CD70 CSF2RA PARK7 TRAF2 SPINK1 AREG ANXA11 ACAA1 TNFRSF6B CEACAM8 IGF2R RNF31 FOXO1 MPO VMO1 ERP44 TMSB10 STK4 DKKL1 IL2RB VEGFD S100P GPC1 RET GALNT7 CSNK1D CTSD DPP10 TNFRSF4 ICAM5 IGF1R MSLN ATP6V1D CD93 PRKRA LTA SLAMF7 MEPE PTX3 C2 MIF FXYD5 AZU1 CA9 XCL1 TBL1X THBS2 DNAJB1 SDC4 C1QA IL6 CD300LF PRCP SPRY2 LYN S100A16 ICA1 GFER CD5 SDC1 SPINK5 CCL15 PLXNA4 SEZ6L TACSTD2 PECAM1 CXCL10 THPO HTRA2 CXCL8 ALPP ESM1 CGB3 SEMA4C S100A12 HS3ST3B1 TPMT GH2 ESAM PODXL IDUA TNFSF14 TEK PLTP TREM1 IL1RN KIR2DL3 DDC EPHA2 S100A11 MARCO GOPC PADI2 TNFRSF1B LIF TNFRSF10B ADAMTS13 CRIM1 TNFAIP8 CASP2 CCT5 CXCL13 CD22 ICOSLG PRTN3 LYPD1 PSMA1 PILRB PRSS2 NFATC3 IL16 CXCL5 IRAK1 CNPY2 S100A4 TNFRSF10A OMG TXNDC15 PODXL2 LCN2 IL32 GGA1 SERPINA5 MYO9B CXCL1 WIF1 NTF4 RARRES1 CBLN4 JCHAIN CFC1 FCRLB DCTPP1 ITM2A SORCS2 TAFA5 CD207 HGF AGR3 CD4 CCL3 FGFBP1 CCL19 OSM VPS53 LAIR2 NMNAT1 TREML2 ANXA4 CR2 TGFA NPY CDC27 ITGB7 HLA-E MMP10 GLB1 SCG2 ITGA6 NELL1 ADGRE2 SPINK4 CCN5 ENPP7 CNDP1 KRT19 HAO1 PCSK9 MMP9 CLEC4C CLEC6A FADD GBP2 SEMA3F BACH1 ANGPTL7 ICAM2 TYRO3 SLITRK2 NUDT5 SRPK2 LTA4H REN NCS1 VSIG2 ITGB2 IL27 RNASE3 DGKZ CLSTN3 LYPD3 VIM B4GAT1 PEBP1 CA5A CD274 KLK4 DCTN1 SCARF1 YTHDF3 MLN CCL25 ARHGEF12 KLK13 VAMP5 MASP1 IFNGR1 MOG GZMB PSPN SFTPD BTN3A2 CD99L2 PTPRM CKAP4 RETN LAMP3 ITGAM KLK6 EIF5A NECTIN4 WASF1 NCAM1 AKR1B1 IRAK4 IL1B GCG CRNN GZMH TXLNA MEGF9 VPS37A IGSF3 ITGAV PDCD1LG2 TNFRSF10C CDNF CXCL16 MRC2 CXCL12 ATP6AP2 BOC APOM CLIP2 MANSC1 FURIN TNFRSF14 PPP3R1 CTSC CPXM1 CA4 PGLYRP1 FLRT2 MILR1 GAL L1CAM ERBB3 NTF3 TPT1 CBL GFRA2 LY75 CLEC4A TFPI2 IL13RA1 CCL8 ITGB1BP2 XPNPEP2 CLEC5A CLEC4D USO1 CEACAM1 PAPPA LAP3 LY9 PCDH1 SCLY ITGB5 ASGR1 CHL1 PI3 CGA PIK3AP1 IL36R CLEC7A SELPLG TNC ERBB2 SRP14 AGRP GPA33 CEACAM5 NQO2 NGF IL17F CCL20 SKAP1 CD48 ICAM3 VWA1 PAK4 IL4R ABL1 FLT4 SFTPA1 CCL28 TNFRSF11B FCRL3 ROR1 SELE SMAD1 FCGR3B CDKN1A TFPI CPA2 AMIGO2 ARHGAP25 DCBLD2
Column: KONI_A_2746847_SM8816.xlsx-Blad1-Unnamed_4

Genes (112): KPNA1 NBL1 CLMP ARTN BCL2L11 PTK7 EGF CRIP2 IGFBP6 FKBP5 CRELD2 NOS3 TFF3 LAYN CRTAC1 LGMN IGFBPL1 LIFR GAMT CD79B COL9A1 ACE2 JAM2 TPPP3 PRSS8 CD300LG RTN4R HAVCR1 SCGN UBE2F TDRKH CDHR2 MFAP5 SCARA5 CD200 HEXA CD1C LAIR1 CLUL1 SCARF2 PTP4A1 ACVRL1 TNFSF11 CD40LG LRP11 SMOC2 RSPO1 WFIKKN2 CD84 FLT3 KAZALD1 DAPP1 RIGI RFNG HAVCR2 XG TRIM21 PAG1 NECTIN2 TNFRSF21 IL12B PON2 AOC1 ACTN4 FAM3C SLAMF1 GRN PSG1 FCER2 DSC2 CPVL ANXA10 FSTL3 DUSP3 IL15 RP2 PDGFRB VSIG4 FUT8 AFP SPINT1 CXCL14 ENPP2 TRIM5 KIRREL2 WNT9A NADK PAMR1 KLB PLAUR EDA2R CLEC14A IL10RB ACP6 CRISP2 CD33 ACAN FCGR2A BID BST2 DPEP1 COLEC12 FABP4 RGMB BGN SLITRK6 NXPH1 DSG4 TRRAP GSTP1 CPM FGFR2
Column: KONI_A_2746847_SM8816.xlsx-Blad1-Unnamed_10

Paper: PMC13671425
